Paper: PMC12298572
Gene lists read by software from the paper's tables and supplementary files (Rummagene). Names were converted to human gene symbols, whatever the organism studied; row order is not kept.

Column: medicina-61-01283.nxml-Table_6-Gene
Genes (20): KCMF1, COPB1, ARFIP1, PFDN4, VTI1B, EIF3B, LAMTOR5, SLC33A1, MARS1, PSMD14, VARS1, USP10, TSLIG3A, SUPV3L1, UFM1, VPS29, GCN1, ALG5, NSFL1C, VPS35
